Paper: PMC10605787
Source: Rummagene, which extracts columns of genes from supplementary tables. Genes are given as human symbols even where the study used another organism, and not in the table's order.

Column: 12967_2023_Article_4567.nxml--Name
Caption: by the Ethics Committee of Xiangya Hospital. The primer sequences are listed in Table **1**  The primers used in this studyGAPDHReverseATF6EXOSC5EEF2LSM4NOLC1BANF1DNAJC3
Genes (8): ATF6 BANF1 DNAJC3 EEF2 EXOSC5 GAPDH LSM4 NOLC1
